Gene lists read by software from the paper's tables and supplementary files (Rummagene). Names were converted to human gene symbols, whatever the organism studied; row order is not kept.

Genes (6): DKC1, MRE11, MYC, RAD51AP1, TERF2, WRN
Column: v1.xml-Table_2-gene

Paper: PMC4264833
